Source: Rummagene, which extracts columns of genes from supplementary tables. Genes are given as human symbols even where the study used another organism, and not in the table's order.

Genes (10): KSR2, IQSEC1, DGKK, FZD8, KCNJ18, PRSS1, PDE5A, AVPR2, PRSS2, AQP7
Column: JCLA-36-e24438.nxml--Gene
Caption: used RNA‐seq to study the DEGs of peripheral blood CD8+ T cells and found **1**  Analysis of gene mutation types, in which red marks represent significant mutationsPDE5AAQP7DGKKAVPR2KCNJ18IQSEC1PRSS1PRSS2FZD8KSR2

Paper: PMC9102512
